Gene lists read by software from the paper's tables and supplementary files (Rummagene). Names were converted to human gene symbols, whatever the organism studied; row order is not kept.

Genes (5): ATM BRCA1 BRCA2 CHEK2 PALB2
Column: cancers-16-00579.nxml-Table_1-Unnamed_0

Paper: PMC10854694
